Source: Rummagene, which extracts columns of genes from supplementary tables. Genes are given as human symbols even where the study used another organism, and not in the table's order.

Genes (1909): AAK1, AAMDC, ABCA1, ABCG1, ABHD11, ABHD12B, ABHD17B, ABLIM1, ABRACL, ACADVL, ACOT7, ACOT9, ACSS3, ACTA1, ACTA2, ACTB, ACTC1, ACTG1, ACTG2, ACTN1, ACTN4, ACTR3, ACVR2B, ADA, ADAM12, ADAMTS19, ADAMTS6, ADAMTSL2, ADCY2, ADD2, ADD3, ADGRL2, ADISSP, ADRM1, ADSL, ADSS2, AFAP1L2, AFF1, AFF3, AGO2, AGTRAP, AHCY, AHDC1, AHI1, AHNAK, AHSP, AIF1L, AIFM2, AIG1, AK4, AKAIN1, AKAP12, AKAP13, AKR1A1, AKR7A2, ALCAM, ALDH1A2, ALDH3A2, ALDOA, ALG3, ALPL, ANGPT2, ANK3, ANKLE2, ANKRD1, ANKRD10, ANP32A, ANP32B, ANXA1, ANXA11, ANXA2, ANXA3, ANXA5, ANXA6, AP1B1, AP1M2, AP1S1, AP1S2, AP3B2, APBB2, APCDD1, APELA, APLNR, APOBEC3C, APOE, APRT, ARF4, ARFGEF1, ARG2, ARGLU1, ARHGAP10, ARHGAP11B, ARHGAP28, ARHGAP29, ARHGDIA, ARHGEF2, ARHGEF35, ARHGEF40, ARID3A, ARID3B, ARID5B, ARK2C, ARL2BP, ARL4A, ARL4C, ARL4D, ARL6IP1, ARL6IP5, ARMCX2, ARMCX3, ARMCX6, ARPC1B, ARPC2, ARPC5, ARSI, ASNS, ASPSCR1, ASS1, ATAD3B, ATAD5, ATF3, ATF4, ATF5, ATF7IP2, ATOX1, ATP10D, ATP13A2, ATP1A1, ATP1A2, ATP2B1, ATP5F1E, ATP5MC1, ATP5MC2, ATP5ME, ATP5PD, ATP6V0E2, ATP6V1B1, ATP6V1G1, ATXN7L1, AURKA, AUTS2, AXIN2, AXL, B2M, B3GNT2, B3GNT7, BAALC, BACE2, BAG2, BAHCC1, BAMBI, BASP1, BAX, BAZ2B, BBLN, BCAR1, BCAT1, BCAT2, BCL2L1, BCL2L11, BCL2L12, BDNF, BDP1, BEND5, BEND7, BEX1, BEX2, BEX3, BEX4, BGN, BLCAP, BLTP1, BLVRA, BLVRB, BMERB1, BMF, BMI1, BMP3, BMP4, BMP7, BNIP3, BNIP3L, BOC, BOD1, BOD1L1, BORCS7, BPTF, BRCA2, BRD8, BRI3, BRIX1, BST2, BTBD3, BTF3, BTF3L4, BTG1, BTG2, BTG3, BUB1, BUD23, BZW2, C11orf87, C12orf57, C12orf75, C18orf54, C1GALT1, C1QBP, C1orf21, C21orf58, C3orf52, C5orf24, C8orf76, CA11, CA2, CA4, CACHD1, CADM1, CADPS2, CALCOCO2, CALD1, CALM1, CALR, CAMK2D, CAMKK2, CAMLG, CAP1, CAPG, CAPN1, CAPN2, CAPNS1, CARHSP1, CARS1, CASK, CASP3, CAST, CAV1, CAVIN1, CAVIN3, CBLB, CBR1, CBR3, CBX5, CCBE1, CCDC112, CCDC14, CCDC141, CCDC160, CCDC169, CCDC186, CCDC28B, CCDC34, CCDC74A, CCDC80, CCDC85B, CCL2, CCL26, CCN1, CCN2, CCNB1, CCNB1IP1, CCNC, CCND1, CCND2, CCNG2, CCNI, CCNL2, CD151, CD1D, CD200, CD24, CD248, CD320, CD44, CD46, CD59, CD63, CD81, CD9, CD99, CDA, CDC20, CDC42EP1, CDC42EP3, CDC42EP5, CDCA7L, CDCP1, CDH1, CDH11, CDK6, CDKN1A, CDKN1C, CDKN3, CDV3, CDX1, CDX2, CDX4, CEBPB, CEBPD, CEBPG, CEBPZ, CEMIP2, CENATAC, CENPF, CENPW, CEP126, CEP70, CER1, CERS4, CFAP298, CFAP36, CFAP91, CHCHD10, CHD4, CHD7, CHD9, CHEK2, CHMP4C, CHPT1, CHRNA3, CHST9, CIRBP, CIRSR, CITED1, CITED2, CITED4, CKB, CKS1B, CKS2, CLDN10, CLDN11, CLDN3, CLDN6, CLDN7, CLIC1, CLIP3, CLMB, CLMP, CLN8, CLSTN2, CLTB, CLU, CNBD2, CNIH4, CNKSR3, CNMD, CNN1, CNN2, CNN3, CNTFR, CNTNAP2, COA3, COA4, COL11A1, COL14A1, COL18A1, COL1A1, COL1A2, COL21A1, COL27A1, COL2A1, COL3A1, COL4A1, COL4A2, COL5A1, COL5A2, COL6A1, COL7A1, COL9A3, COLEC12, COMMD3, COMMD7, COMT, COMTD1, CORO1C, COTL1, COX20, COX5A, COX7C, CPA1, CPAMD8, CPE, CPT1A, CRABP1, CRABP2, CREB3L2, CRIP3, CRIPTO, CRYBB1, CSK, CSNK1G3, CSRP1, CST3, CST6, CTBP2, CTDSPL, CTHRC1, CTNNB1, CTNND1, CTSB, CTSC, CTSV, CTSZ, CTTN, CTXN1, CTXN3, CUEDC2, CUX1, CXADR, CXCL12, CXCL14, CXCR4, CXXC5, CYB5A, CYBA, CYC1, CYCS, CYP1B1, CYP2S1, DACH1, DACT1, DAD1, DBNDD1, DCAF5, DCBLD1, DCHS1, DCLK1, DCLRE1C, DCTN3, DCUN1D5, DCXR, DDAH1, DDAH2, DDIT3, DDIT4, DDIT4L, DDT, DDX21, DEAF1, DECR1, DEFA5, DEFA6, DENND2C, DESI2, DGKH, DHCR24, DIAPH3, DIO3, DIPK2A, DKC1, DKK1, DKK4, DLC1, DLEU7, DLGAP5, DLL1, DLL3, DMD, DMKN, DMRT2, DMRTA1, DNAJA1, DNAJB11, DNAJB6, DNAJC1, DNAJC15, DNAJC4, DNAJC7, DNMT3B, DPPA4, DPYSL3, DSC2, DSEL, DSG2, DSP, DST, DSTN, DTWD2, DUSP23, DUSP5, DUSP6, DUT, DYNC1LI1, DYNLL1, DYNLL2, DYNLT1, DYNLT3, E2F8, EBNA1BP2, ECE1, ECE2, ECH1, ECM1, ECRG4, EEA1, EEF1D, EEF1E1, EFEMP1, EFEMP2, EFHD2, EFNA5, EFNB2, EFNB3, EGFLAM, EGR1, EID1, EIF1, EIF2S2, EIF2S3, EIF3E, EIF3F, EIF3K, EIF4EBP1, EIF6, ELL2, EMC9, EMILIN1, EML4, EMP3, ENC1, ENDOD1, ENO1, ENO2, ENO3, ENPP1, ENPP2, ENSA, ENY2, EOGT, EOMES, EPB41L3, EPCAM, EPHA1, EPHA4, EPHB3, EPHX1, EPHX3, EPRS1, EPS8, ERBB3, ERCC1, ERGIC3, ERP29, ERVMER34-1, ESRP1, ETS1, ETV1, ETV2, ETV4, ETV5, EVA1B, EVL, EXOC6B, EXOSC5, EYA1, EZR, F2RL1, FABP5, FADS2, FADS3, FAM114A1, FAM161A, FAM162A, FAM169A, FAM174C, FAM217B, FAM219A, FAM229B, FAM50A, FAM89A, FAM89B, FARP1, FBLIM1, FBLN1, FBN2, FBXO17, FBXO2, FBXO5, FBXW4, FDX1, FEN1, FERMT2, FGF17, FGF18, FGF19, FGF20, FGF4, FGF8, FGF9, FGFBP3, FGFR1, FHL2, FHL3, FHOD3, FIGN, FILIP1L, FJX1, FKBP11, FKBP4, FKBP5, FKBP7, FLCN, FLNA, FLNB, FLNC, FLRT2, FLRT3, FMN1, FMOD, FN1, FNBP1L, FNDC5, FNIP2, FOXA2, FOXB1, FOXC1, FOXC2, FOXD1, FOXH1, FOXP1, FRAT2, FREM2, FRMD4A, FRMD6, FRZB, FSCN1, FST, FSTL1, FSTL5, FTL, FUS, FXYD5, FXYD6, FZD10, FZD2, FZD7, GABRA2, GABRB2, GABRB3, GAD1, GADD45A, GADD45B, GADD45GIP1, GAL, GALE, GALNT14, GALNT7, GAP43, GAPDH, GAS1, GATA6, GBX2, GCA, GCHFR, GCLM, GCSH, GDF11, GDF3, GFUS, GGCT, GGH, GHITM, GJA1, GLCCI1, GLCE, GLI2, GLI3, GLIPR1, GLIPR1L1, GLIPR2, GLIS2, GLS, GLTP, GLUL, GMDS, GMPR, GNAI1, GNAS, GNG11, GNG2, GNG4, GNG5, GPAM, GPC3, GPM6B, GPR143, GPT2, GPX1, GPX8, GRB14, GREB1L, GREM1, GRID2, GRK5, GRM4, GSC, GSDMD, GSN, GSR, GSTA4, GSTM3, GSTO1, GSTP1, GSTT2B, GTF3A, GUCA1A, GULP1, GYPC, H1-0, H1-10, H1-2, H1-3, H1-4, H1-5, H2AC11, H2AC12, H2AC14, H2AC15, H2AC16, H2AC19, H2AC20, H2AC4, H2AC6, H2AC8, H2BC11, H2BC13, H2BC17, H2BC18, H2BC9, H3-3B, H3C10, H3C12, H3C2, H3C7, H3C8, H4C15, H4C16, H4C3, H4C4, H4C5, H4C8, H4C9, HABP4, HACL1, HAPLN1, HAPLN3, HAS2, HAX1, HBE1, HCFC1R1, HEBP1, HELLS, HERC2, HERC5, HERPUD1, HES1, HES4, HES6, HES7, HEY1, HEY2, HILPDA, HK1, HLA-A, HLA-C, HLA-DQB1, HLA-DRA, HLA-DRB1, HMGA1, HMGA2, HMGB3, HMGCR, HMMR, HNMT, HNRNPA1, HNRNPAB, HNRNPH1, HOMER2, HOMER3, HOOK1, HOOK2, HOXA3, HOXA5, HOXA7, HOXB1, HOXB2, HOXB3, HOXB4, HOXB6, HOXB7, HOXB8, HOXB9, HOXC4, HOXC6, HOXD1, HOXD3, HP1BP3, HPDL, HSBP1, HSD17B4, HSD17B7, HSP90B1, HSPA5, HSPA8, HSPA9, HSPB1, HSPB8, HSPD1, HSPE1, HSPH1, HTATIP2, HTRA1, HVCN1, IAH1, ID1, ID2, ID3, ID4, IDH1, IDH2, IER2, IER3, IER5L, IFI16, IFI27L2, IFITM1, IFITM2, IFITM3, IFRD1, IFT20, IFT25, IFT57, IFT81, IGDCC3, IGF2, IGFBP2, IGFBP3, IGFBP4, IGFBP5, IGFBP6, IGFBP7, IGFBPL1, IKZF4, IL13RA1, IL17RD, IL18, IL32, IL6ST, ILK, IMP3, IMPA2, INF2, ING4, IQGAP1, IQGAP2, IRF2BPL, IRX2, ISG15, ISOC2, ISYNA1, ITGB1, ITM2A, ITM2B, ITM2C, ITPA, ITPRID2, ITPRIPL2, IVNS1ABP, JAG1, JDP2, JTB, JUN, JUND, KALRN, KANSL1, KAT6B, KAZN, KCNG1, KCNK17, KDM6B, KDR, KHDRBS3, KIF1A, KIF26B, KIF5B, KIF5C, KIRREL3, KLF3, KLKB1, KMT2A, KMT2E, KRAS, KRT10, KRT18, KRT19, KRT8, KRTCAP3, KTN1, L1TD1, LAGE3, LAMA5, LAMTOR5, LAPTM4A, LARGE2, LARS1, LASP1, LAYN, LDAF1, LDB2, LDHA, LDHB, LEF1, LEFTY1, LEFTY2, LEPROT, LETMD1, LFNG, LGALS1, LGALS3, LGALSL, LGR4, LGR5, LHFPL6, LIMA1, LIMCH1, LIMS1, LIN28A, LINGO1, LIPG, LIX1, LMAN1, LMNA, LMO2, LMO4, LMO7, LOXL1, LOXL2, LPP, LRAT, LRIG1, LRIG3, LRMDA, LRP1, LRP5, LRRC42, LRRC75A, LRRFIP1, LRRN1, LSAMP, LSM6, LSR, LTBP4, LUC7L3, LUM, LYAR, LYPD1, LZTS1, LZTS2, MACF1, MAD2L2, MAF1, MAFG, MAGED2, MAGI1, MAL2, MAN1A2, MANF, MAP1A, MAP1B, MAP1LC3A, MAP1LC3B, MAP3K4, MAP4, MAP7, MARCKS, MARCKSL1, MARVELD2, MARVELD3, MBNL1, MCAM, MCM4, MCM5, MCRIP2, MCUB, MDFI, MDFIC, MDH1, MDH2, MDK, MDM2, MDN1, ME1, MEIS1, MEIS2, MEIS3, MEOX1, MEST, METRN, METTL21A, METTL26, MEX3A, MFGE8, MGAT4B, MGAT5, MGST1, MGST2, MGST3, MIA3, MIF, MIMS2, MIXL1, MKNK2, MKRN1, MLEC, MLLT11, MLLT3, MLXIP, MME, MMP15, MMP24OS, MPDZ, MPG, MPRIP, MRC2, MRGPRF, MRPL12, MRPL16, MRPL17, MRPL28, MRPL32, MRPL34, MRPL4, MRPL40, MRPS12, MRPS26, MRPS34, MRPS6, MRS2, MSH2, MSI2, MSRB2, MSRB3, MSX1, MT-ATP6, MT-CO1, MT-CO2, MT-CO3, MT-CYB, MT-ND2, MT-ND3, MT-ND4L, MT-ND6, MT1E, MT1F, MT1G, MT1H, MT1X, MT2A, MTDH, MTHFD1, MTHFD1L, MTHFD2, MTIF3, MTPN, MTSS1, MUC3A, MUCL1, MXD4, MXRA5, MXRA7, MXRA8, MYADM, MYBL2, MYCL, MYDGF, MYEF2, MYH10, MYH9, MYL12A, MYL12B, MYL4, MYL6, MYL7, MYL9, MYLIP, MYO1C, MYOF, N4BP2L2, NANOG, NANOS1, NANS, NAP1L1, NARS1, NAT14, NAV1, NAV3, NCAM1, NDC80, NDFIP2, NDN, NDUFAF4, NDUFB11, NDUFB4, NDUFB7, NDUFS6, NDUFS8, NECTIN1, NECTIN2, NEFL, NEFM, NES, NETO2, NEXN, NFATC4, NFE2L3, NHERF1, NHLRC3, NHP2, NHS, NICOL1, NID1, NINJ1, NIPA1, NIPA2, NKD1, NKTR, NKX1-2, NLN, NLRP1, NME3, NMRK2, NNAT, NODAL, NOP10, NOP16, NOPCHAP1, NOSIP, NOTCH1, NOTCH2, NOTUM, NPDC1, NPEPPS, NPM3, NPPB, NPY, NQO1, NQO2, NR2F1, NR2F2, NR2F6, NREP, NRIP1, NRP2, NSD2, NSD3, NTHL1, NTMT1, NTN1, NTS, NUAK1, NUCLEOLIN, NUDCD1, NUDT15, NUDT4, NUDT9, NUFIP1, NUMA1, NUSAP1, NYNRIN, OAT, OAZ1, OCIAD2, OCLN, ODC1, ODF2L, OLFM1, OLFM2, OLFML3, OPN3, OPTN, ORMDL3, OST4, OTUD7A, OXR1, P2RY1, P3H2, PA2G4, PACSIN3, PAFAH1B3, PAK1, PAK1IP1, PALLD, PAMR1, PARK7, PARP1, PARVA, PAWR, PAX3, PAXBP1, PBX1, PCBP2, PCBP4, PCDH10, PCDH19, PCK2, PCLAF, PCM1, PCOLCE, PCSK1, PCSK5, PDCD11, PDCD2, PDCD2L, PDCD4, PDE4DIP, PDE9A, PDGFA, PDGFRA, PDGFRB, PDHB, PDIA6, PDLIM1, PDLIM2, PDLIM4, PDLIM5, PDLIM7, PDP1, PDPN, PEA15, PEBP1, PEG10, PERP, PFN1, PFN2, PGA5, PGAM1, PGAP2, PGF, PGM1, PGRMC1, PHC2, PHF19, PHGDH, PHIP, PHKG1, PHLDA1, PHLDA2, PHLDA3, PHLDB1, PHLDB2, PHPT1, PIF1, PIH1D1, PIK3CB, PIK3R1, PIK3R3, PIM1, PIM2, PINK1, PIP4K2A, PITX2, PKDCC, PKIG, PKM, PKN2, PLA2G2A, PLAAT3, PLAC9, PLCG2, PLCH1, PLD3, PLEKHO1, PLIN2, PLK2, PLP2, PLPP2, PLPP3, PLPPR3, PLS3, PLSCR1, PLTP, PLXDC2, PLXNA2, PMAIP1, PMEL, PMEPA1, PMP22, PNISR, PNP, PNRC1, PODXL, POLR1D, POLR2H, POLR2J3, POLR3G, POLR3GL, POLR3K, POMC, PON2, POP7, POU5F1, PPA1, PPDPF, PPFIBP1, PPIB, PPIC, PPM1J, PPP1CB, PPP1R14B, PPP1R14C, PPP1R15A, PPP1R17, PPP1R1A, PPP1R3B, PPP2R5C, PRAF2, PRCP, PRDX1, PRDX2, PRDX6, PRELID1, PREX1, PRICKLE1, PRKAR1A, PRKAR2A, PRKX, PRL, PROX1, PRP4K, PRR5, PRRC2B, PRRT2, PRSS1, PRSS2, PRSS23, PRTG, PRXL2C, PSAT1, PSIP1, PSMB3, PSMB6, PSMB8, PSMD7, PSME1, PSMG4, PSPH, PSTPIP1, PTBP3, PTCH1, PTEN, PTGIS, PTGR1, PTGR3, PTK7, PTMS, PTN, PTOV1, PTP4A3, PTPN11, PTPN12, PTPN13, PTPN14, PTPRG, PTPRS, PTPRU, PTPRZ1, PYCARD, PYCR1, PYGL, QPCT, QPRT, RAB10, RAB11FIP1, RAB13, RAB25, RAB30, RAB32, RAB38, RAB5IF, RAC3, RACK1, RALGPS2, RAMP2, RAP2B, RARRES2, RASGRP1, RASGRP3, RASL11B, RBM47, RBM6, RBMS1, RBMS3, RBP1, RBPMS, RBPMS2, RCAN1, RCC2, RCN1, RCN2, RDH10, RDX, REEP5, REG3A, RELL1, RESF1, REST, REXO2, RFK, RFTN2, RGCC, RGMB, RGS16, RGS3, RGS5, RHOB, RHOC, RIGI, RIOK3, RIPPLY1, RNASE1, RNASEH2C, RND2, RND3, RNF19A, RNF24, RNF43, RNF5, RNMT, ROCK2, ROR1, RORA, RPL10, RPL10A, RPL22L1, RPL23, RPL3, RPL34, RPL37, RPL37A, RPL39, RPL39L, RPL41, RPL5, RPL6, RPL7A, RPL8, RPP25, RPS11, RPS2, RPS20, RPS27L, RPS28, RPS4Y1, RPS6KA3, RPS8, RRAS, RRAS2, RRM2, RSF1, RSPO3, RSRP1, RSU1, RTL8C, RTN3, RTN4, RTRAF, RUNX1T1, S100A10, S100A11, S100A13, S100A4, S100A6, S1PR3, SACS, SALL1, SALL3, SAP18, SASH1, SAT1, SAT2, SBDS, SBK1, SCAND1, SCD, SCG3, SCG5, SCGB3A2, SCNN1A, SCO2, SCRN1, SCX, SDC2, SDF2L1, SDHD, SDK2, SEC11C, SEC14L1, SEC24C, SEC61B, SEC61G, SEL1L3, SELENOM, SELENOP, SELENOS, SELENOW, SEMA4D, SEMA5A, SEMA6A, SEPHS1, SERINC3, SERINC5, SERP2, SERPINB9, SERPINE2, SERPINF1, SERPING1, SERPINH1, SET, SETBP1, SETD4, SF1, SFN, SFRP1, SFRP2, SGCE, SH3BGRL3, SH3D19, SH3KBP1, SHC1, SHISA2, SHISA6, SHISA9, SHISAL2B, SHMT1, SHMT2, SHPRH, SHROOM3, SHTN1, SINHCAF, SIPA1L2, SIX1, SKA1, SKA3, SKAP2, SKIL, SLBP, SLC18A2, SLC1A3, SLC1A5, SLC20A2, SLC25A24, SLC25A26, SLC25A3, SLC25A37, SLC25A39, SLC25A4, SLC25A5, SLC2A1, SLC2A3, SLC33A2, SLC39A1, SLC39A10, SLC39A14, SLC39A8, SLC3A2, SLC5A3, SLC6A6, SLC7A1, SLC7A11, SLC7A5, SLC7A8, SLC8A3, SLC9D1, SLCO3A1, SLIRP, SLIT2, SMARCAD1, SMARCC2, SMARCD3, SMC6, SMCO4, SMDT1, SMG1, SMIM14, SMOC1, SMOC2, SMOX, SMPDL3B, SMS, SNAI2, SNAPIN, SNCG, SNRPN, SOBP, SOCS1, SOCS2, SOX11, SOX2, SOX3, SOX4, SP5, SPARC, SPART, SPATS2L, SPICE1, SPIN4, SPINT1, SPINT2, SPON1, SPOP, SPP1, SPRY1, SPRY2, SPSB3, SPSB4, SPTAN1, SPTBN1, SQLE, SQSTM1, SRARP, SRD5A3, SREK1, SREK1IP1, SRGAP3, SRI, SRM, SRP14, SRSF2, SRSF7, SRSF8, SSBP1, SSBP2, SSBP3, SSBP4, SSNA1, SSTR2, SSU72, SSX2IP, ST6GALNAC3, STC1, STC2, STK26, STMN1, STMN2, STRA6, STRBP, STX2, STX3, STXBP6, SUGP2, SULF1, SULF2, SV2A, SVIL, SVIP, SYNC, SYNE2, SYNE4, SYT1, SYT6, TAC1, TACC1, TACC2, TAGLN, TAGLN2, TALDO1, TARS1, TBL1XR1, TBX3, TBX6, TBXT, TCAF1, TCEAL7, TCF15, TCF7, TCF7L1, TCF7L2, TCHP, TEAD4, TENM4, TERF1, TERF2IP, TES, TESMIN, TFF3, TFPI, TGFB1, TGFB1I1, TGFB2, TGFBI, TGIF1, TGIF2, THBS1, THY1, TIA1, TIAM1, TIMCC, TIMM13, TIMM44, TIMM50, TIMP1, TIMP3, TK1, TLE1, TLE4, TLE5, TLN1, TM7SF2, TM9SF4, TMED5, TMEM106C, TMEM120A, TMEM123, TMEM132A, TMEM132C, TMEM147, TMEM158, TMEM178A, TMEM238, TMEM35A, TMEM50A, TMEM54, TMEM65, TMEM88, TMEM97, TMOD3, TMSB10, TMSB15A, TMSB4X, TMT1A, TNC, TNFRSF11A, TNFRSF11B, TNFRSF12A, TNFRSF9, TNIK, TNMD, TNNC1, TNNI1, TNNI3, TNNT1, TOMM40, TOMM7, TOP2A, TP53, TP53I3, TPD52, TPGS2, TPM1, TPM2, TPM3, TPM4, TPST2, TPX2, TRA2A, TRA2B, TRABD2A, TRDN, TRIB2, TRIP6, TRMT112, TSC22D1, TSEN15, TSHZ1, TSHZ2, TSLIG3A, TSPAN13, TSPAN18, TSPAN2, TSPAN5, TSPAN6, TSPO, TSPYL4, TSTD1, TTC19, TTC29, TTC3, TTC39B, TTN, TUBA1A, TUBA1C, TUBA4A, TUBB, TUBB2A, TUBB2B, TUBB4B, TUBB6, TUFM, TUNAR, TUT4, TWF2, TWIST1, TXN, TXNIP, TXNRD1, TXNRD2, TYMS, TYRO3, UBC, UBE2C, UBE2D2, UBE2E3, UBE2H, UBE2L3, UBE2L6, UBE2R2, UBE2S, UBXN1, UCHL1, UGP2, UHRF1, UNCX, UNG, UPF2, UQCRB, UQCRFS1, UQCRH, URAD, USB1, USP2, USP28, USP34, USP44, VAMP2, VAMP5, VAMP8, VANGL1, VASH2, VASP, VCAN, VCL, VDAC2, VEZT, VGF, VIM, VIPR2, VPS28, VRTN, VSIG10, VSNL1, VSTM4, VWA2, WARS1, WASF2, WASHC3, WDFY3, WDR1, WDR54, WDR83OS, WDR86, WEE1, WFDC2, WFIKKN1, WIPF3, WLS, WNT3A, WNT5A, WNT5B, WNT6, WNT8A, WSB1, WWC2, WWP1, XBP1, XIRP2, XPNPEP1, XRCC1, XTBD1, YAP1, YARS1, YBX3, YES1, YPEL2, YPEL3, YWHAH, YWHAZ, ZAP70, ZBED11, ZBTB38, ZC3H8, ZCCHC24, ZEB1, ZFAND6, ZFHX3, ZFP36L1, ZFP36L2, ZFP42, ZFYVE16, ZIC2, ZKSCAN1, ZNF106, ZNF121, ZNF219, ZNF292, ZNF385A, ZNF428, ZNF462, ZNF503, ZNF608, ZNF609, ZNF649, ZNF677, ZNF703, ZNF704, ZNF814, ZNF90, ZRANB2, ZSCAN10, ZWINT, ZYX
Column: elife-68925-supp1.csv--gene
Caption: Wilcoxon rank-sum test and are ranked by adjusted p-values based on Bonferroni correction. See **Supplementary file 1**  Supplemental Table 1: cluster-based marker genes of single-cell RNA-sequencing (scRNA-seq) dataset

Genes (10): FOXC1, FOXC2, HES7, LFNG, MEOX1, MEOX2, MSGN1, PAX3, PPP1CA, TBX6
Column: elife-68925-fig1-data1.txt--Detector
Caption: fold-change relative to undifferentiated iPSCs (see Materials and methods). Source data is available in **Figure 1—source data 1**  qPCR raw data of paraxial mesoderm (PM) organoid differentiation

Genes (12): ALX4, COL2A1, FOXC1, MEOX1, MYOD1, MYOG, PAX1, PAX3, PAX9, PPP1CA, SOX9, TWIST1
Column: elife-68925-fig5-data2.txt--Detector
Caption: and methods. NCRM1 hiPSCs were used to generate Somitoids. Source data is available in **Figure 5—source data 2**  qPCR raw data of sclerotome differentiation

Paper: PMC8906808
